Paper: PMC12286951
Gene lists read by software from the paper's tables and supplementary files (Rummagene). Names were converted to human gene symbols, whatever the organism studied; row order is not kept.

Column: fnut-12-1613413.nxml-Table_1-Target_gene
Genes (6): GAPDH, IL13, IL17F, IL4, IL5, MUC5AC
